Paper: PMC9113879
Source: Rummagene, which extracts columns of genes from supplementary tables. Genes are given as human symbols even where the study used another organism, and not in the table's order.

Column: 9076175.f1.docx-0-Gene_Symbel
Caption: Table S1: a total of 127 genes related to the metabolism and transport of bile acid. Table S2: all patients with HCC with risk scores. Fig. S1: GO annotation of the identified genes. The annotation showed that the differential gene expressions were involved in the biological processes, including lipid transport, lipid localization, carboxylic acid synthesis, and fatty acid metabolism; the cellular component, including the basolateral plasma membrane and peroxisomal membrane; and the molecular function, including lipid transporter activity, anion transmembrane transporter activity, and ATPase activity. Fig. S2: analysis of differential gene expressions with GO and KEGG. GO analysis showed that most upregulated genes were involved in ABC transporters and most downregulated genes were involved in primary bile acid biosynthesis (A). KEGG analysis also showed that the genes were involved in the processes of ABC transporters and primary bile acid synthesis (B). Fig. S3: NPC1, ABCC1, and SLC51B showed higher expressions in HCC tissue. NPC1 was stained with HCC (A) and non-HCC tissues (B); ABCC1 was stained with HCC (C) and non-HCC tissues (D); SLC51B was stained with HCC (E) and non-HCC tissues (F). 200x  Click here for additional data file
Genes (30): ABCA1, ABCA2, ABCA3, ABCA4, ABCA5, ABCA6, ABCA8, ABCA9, ABCB11, ABCC1, ABCC2, ABCC3, ABCC6, ABCD1, ABCD2, ABCD3, ABCG2, ABCG4, ABCG5, ABCG8, ACOT8, ACSL1, ACSL5, AGXT, AKR1D1, ALDH1A1, ALDH8A1, ALDH9A1, AMACR, TTR

Column: 9076175.f1.docx-0-Gene_Symbel_1
Genes (30): APOA1, AQP9, AR, ATXN1, BAAT, BBOX1, BCAR3, BMP6, CAT, CH25H, CROT, CYP27A1, CYP39A1, CYP46A1, CYP7A1, CYP7B1, CYP8B1, DHCR24, DIO1, DIO2, EFHC1, EPHX2, FADS1, FADS2, FDXR, GC, GCLM, GNMT, GNPAT, GSTK1

Column: 9076175.f1.docx-0-Gene_Symbel_2
Genes (30): HACL1, HAO1, HSD17B11, HSD17B4, HSD17B6, HSD3B1, HSD3B7, IDH1, IDH2, IDI1, ISOC1, KLF1, LCK, LIPE, LONP2, MLYCD, NEDD4, NPC1, NR0B2, NR1H4, NR1I2, NR3C2, NUDT12, OPTN, PAOX, PECR, PEX1, PEX11A, PEX11G, PEX12

Column: 9076175.f1.docx-0-Gene_Symbel_3
Genes (30): PEX13, PEX16, PEX19, PEX26, PEX6, PEX7, PFKM, PHYH, PIPOX, PNPLA8, PRDX5, PXMP2, RBP1, RETSAT, RXRA, RXRG, SCP2, SERPINA6, SLC10A1, SLC10A2, SLC23A1, SLC23A2, SLC27A2, SLC27A5, SLC29A1, SLC35B2, SLC51A, SLC51B, SLC67A1, SLCO1A2

Column: 9076175.f1.docx-0-Gene_Symbel_4
Genes (7): SLCO1B3, SLCO2B1, SOAT2, SOD1, SULT1B1, SULT2B1, TFCP2L1
